Paper: PMC7359857
Gene lists read by software from the paper's tables and supplementary files (Rummagene). Names were converted to human gene symbols, whatever the organism studied; row order is not kept.

Column: fendo-11-00435.nxml--Unnamed_0
Caption: oxidative stress, six in cell migration, two in energy homeostasis, and three in senescence (**Table 2**)  List of 11 proteins that BioNSi analysis is based on, validated by Western blotting, according to their biological functions (gray boxes)TP53CASP3AKT3MTORATMSTAT3JAK1p16p21PRKAA1SOD2
Genes (10): SOD2, AKT3, JAK1, TCEAL1, CASP3, ATM, PRKAA1, TP53, STAT3, MTOR
